Paper: PMC4436670
Gene lists read by software from the paper's tables and supplementary files (Rummagene). Names were converted to human gene symbols, whatever the organism studied; row order is not kept.

Column: supp_049890.115_TableS2.xlsx-Sheet1-Unnamed_4
Caption: Supplemental Material
Genes (244): ACIN1, AGO2, ALYREF, AQR, ASCL1, ASH2L, BCAS2, BMI1, BRD4, BUB3, CARM1, CBX3, CCAR1, CD2BP2, CDC40, CDC5L, CDK10, CDK12, CFAP20, CHD1, CHERP, CIRBP, CPSF6, CRNKL1, CTCF, CTNNBL1, CWC15, CWC27, DBR1, DDX10, DDX11, DDX17, DDX23, DDX24, DDX28, DDX31, DDX3X, DDX41, DDX46, DDX5, DDX52, DEK, DHX15, DHX16, DHX30, DHX32, DHX33, DHX35, DHX38, DHX57, DHX8, DHX9, DICER1, DIS3, DIS3L, DNAJC8, DNMT1, EED, EFTUD2, EHMT2, EIF4A3, ELAVL1, EP300, ESRP1, ESRP2, ESS2, EWSR1, EXOSC4, EZH2, FAM32A, FAM50A, FAM50B, FRG1, FUBP3, FUS, HDAC1, HDAC2, HDAC3, HDAC4, HDAC6, HMGA1, HNRNPA0, HNRNPA1, HNRNPA2B1, HNRNPA3, HNRNPC, HNRNPD, HNRNPF, HNRNPH1, HNRNPH2, HNRNPH3, HNRNPK, HNRNPL, HNRNPR, HNRNPU, HSPA1A, HSPA5, HSPA8, HTATSF1, IK, ILF2, ILF3, KAT2A, KAT2B, KAT5, KDM1A, KDM4B, KHDRBS1, KIN, LENG1, LSM2, LSM3, LSM4, LSM6, LSM7, LUC7L3, MAGOH, MATR3, MBD2, MECP2, MFAP1, MORF4L1, MOV10, MTREX, NAB2, NCBP1, NCBP2, NONO, NOSIP, NSRP1, NUDT21, PABPC1, PABPN1, PHC1, PHC2, PLRG1, PPIE, PPIG, PPIH, PPIL1, PPIL2, PPIL3, PPM1G, PQBP1, PRMT5, PRP4K, PRPF18, PRPF19, PRPF3, PRPF31, PRPF4, PRPF40A, PRPF8, PTBP1, PUF60, RALY, RBM10, RBM15, RBM17, RBM22, RBM25, RBM39, RBM5, RBM6, RBM8A, RNPS1, RPS6KA5, SART1, SETD1A, SETD2, SF1, SF3A1, SF3A2, SF3A3, SF3B1, SF3B2, SF3B3, SF3B4, SFPQ, SIRT1, SLU7, SMARCA2, SMARCA4, SMNDC1, SMU1, SNRNP200, SNRNP27, SNRNP40, SNRNP70, SNRPA, SNRPA1, SNRPB, SNRPB2, SNRPC, SNRPD1, SNRPD2, SNRPD3, SNRPE, SNRPF, SNRPG, SNU13, SNW1, SPEN, SRPK2, SRRM1, SRRM2, SRRT, SRSF1, SRSF10, SRSF11, SRSF2, SRSF3, SRSF4, SRSF5, SRSF6, SRSF7, SRSF9, SUV39H1, SYNCRIP, TAF15, TCERG1, TDRD9, TET1, TFIP11, THOC1, THOC2, THOC3, THOC7, THRAP3, TIA1, TIAL1, TXNL4A, U2AF1, U2AF2, U2SURP, USP39, WBP11, WBP4, WDR83, WTAP, XAB2, YBX1, YBX3, ZNF207

Column: supp_049890.115_TableS3.xlsx-Candidate_interactors_of_OLR1-Gene_name
Caption: Supplemental Material
Genes (28): CCDC124, CIRBP, DDX1, DDX17, EDF1, ELAVL1, EWSR1, HDGF, HMGA1, HMGN1, HMGN2, HNRNPA2B1, HNRNPAB, NONO, PARP1, PPIA, PSIP1, PTBP1, RBMXL1, RCC2, SFPQ, SNRPC, SRSF1, SRSF3, SRSF9, SSB, TIA1, TMA7
